Paper: PMC10345141
Source: Rummagene, which extracts columns of genes from supplementary tables. Genes are given as human symbols even where the study used another organism, and not in the table's order.

Column: 41523_2023_566_MOESM1_ESM.pdf-0-Gene_Symbol
Caption: In addition, β-catenin stain was performed on all **1**  Supplementary Information
Genes (59): ERCC5 ATXN3 POLD1 CREBBP RICTOR TP53BP1 CYP19A1 SOX2 SMARCE1 POLE NOTCH4 FOXF1 DROSHA FOXA1 PIK3R3 PIK3CA BRCA2 ALK EGFR XPO1 TBX3 KMT2C SOS1 SMAD4 BIRC3 ZRSR2 CSF3R DNMT3B KDM6A CDH1 TP53 SHOC2 XRCC2 AKT1 FOXP1 AGO1 REL TSC2 RHOA SESN3 ERCC3 TCF7L2 SF3B1 PTPRT RECQL4 ATRX NSD2 CARM1 NEGR1 MSH3 MAP3K1 CBFB PTPRD EPAS1 NOTCH2 INHBA ATXN7 DNMT3A IGF1R
